Source: Rummagene, which extracts columns of genes from supplementary tables. Genes are given as human symbols even where the study used another organism, and not in the table's order.

Genes (55): CREBBP AMBN FTCD CPTP IRF2BP1 NR3C1 RGS12 ADCY1 BAHCC1 HERC3 NSD2 HOGA1 C4orf46 RAB22A LBP SACK1G TDRD9 RD3L TMEM65 TBC1D22A MIDN COX17 TPK1 CHLSN SPNS2 AACS CDH4 EPM2A VAV2 SLC25A22 ABTB2 TMEM132A LHPP FZD4 ZPBP SLC47A2 MTSS1 EPHA2 IGF2R BHLHA9 ESPNL PRDM15 KHK NAP1L5 RARA GSE1 SLC15A3 STK11 VDR ETFDH PCYOX1L SLC5A10 CEP295 FGFR3 MICALL2
Column: Data_Sheet_1.xlsx-Table_S3-Gene_symbol
Caption: QC (~33.8 mio/sample), 67.7% could be mapped to the Ensembl pig reference genome (Sscrofa10.2, **Table S1**)  Click here for additional data file

Genes (29): KIAA1549 NSD2 CYP2W1 PPP2R5C ADD1 LHPP ENG BAIAP2 CRB1 SEPTIN9 RPS19BP1 NR3C1 SLC16A3 SLC43A2 CAPN15 FBLN1 EHD1 TNS3 PDGFRB FGFR3 NPRL3 ZDHHC7 CPTP PHOX2A SLC25A22 INTS11 LAMP1 LBP KIAA1217
Column: Data_Sheet_1.xlsx-Table_S5-Gene_symbol
Caption: QC (~33.8 mio/sample), 67.7% could be mapped to the Ensembl pig reference genome (Sscrofa10.2, **Table S1**)  Click here for additional data file

Genes (280): EVPL IRF7 RBBP8NL ACTN4 FCN2 CPTP SLC35H1 SMAD7 AGAP3 TNFRSF19 PLEKHG5 AFDN SH3BP2 KIFC3 CD151 MICALL2 LENG9 EDF1 STARD10 ZDHHC7 NXF1 PTTG1IP PGF DISP2 ZFTRAF1 TMEM184A ARHGAP26 FAAH TTLL10 VAV2 KIF12 TRIM15 SDC1 RHBDF2 CCDC183 XPO4 BAIAP2L1 BAIAP2 ITPR3 BRD3 PRR5 KLHL29 EPS8L3 GSR CTSZ OVOL1 TBC1D14 ATXN7L1 CRACR2B AMN HOXB1 BAIAP2L2 TMEM248 FIBP RALGPS1 CLCA2 PRDM15 ZPBP CEP89 ITPKC AUTS2 PPP1R15A SLC25A34 LCN10 SMIM24 SLC38A1 TMEM140 SURF6 GSE1 TERT ARHGEF16 AGBL5 PHRF1 PRDM16 LRRC8A PHOX2A PSMG1 NR3C1 GRHPR TMEM86B MED27 GATA5 ELF3 TNS3 SLC39A14 SPNS2 TBCD ITPK1 LMF1 ABCB6 KIF1C LHPP GTF3C5 CYB5R3 RIPK4 ADPRHL1 ZMYND8 TEX2 MAB21L2 LRTM2 CARS1 FURIN GLB1L KSR1 NPRL3 GPR146 MCUB AFAP1L1 EMILIN2 LCN15 NAA60 RBM38 PIGL ARFGAP3 CYP2W1 CREBBP MUC5AC CCDC57 SUN2 SLC45A4 BCR BCAR1 SEPTIN9 NLRP6 MBD1 ERMARD KHK GALE SLC2A6 WBP2 HNF1B SLC67A1 SLC22A23 USP2 KCNQ4 ABLIM2 WDR90 EPHA2 CTBP2 PPARA FOXN3 NEK6 ADAMTS15 ICAM1 IGF2R SCUBE2 CLMN HOXB9 LBP TPM2 LMNTD2 EHD1 DENND5A FAM53B RREB1 CD8B PLEKHH3 CEP170B LAMP1 GRK5 SLC19A1 SAP30BP FABP1 CBFA2T3 GCK TNK1 ATP6V0D1 DTX4 DEGS2 BMP7 PMEPA1 ADAMTSL2 ERGIC1 PARM1 SACK1G LTB4R2 JAG2 IRF2 RADIL SETD3 RCOR1 NHERF1 LPCAT1 RASA3 DYRK1B ZFP64 RGS12 SLC16A3 SLC25A22 FTCD PDGFA GMPPA NOXA1 NSD2 PIK3C2B AGPAT2 EPS8L2 FBXL5 SLC25A15 RNF224 ZNF787 GRAMD1B MBNL2 PPARD FOXK1 ZNF750 LAT2 DIP2B VASN ESYT2 ZNF366 UNC13D TBC1D22A MSI2 MPC2 ADD1 GLP1R CHKA IL17B SLC16A8 ADM SEC14L1 WRNIP1 PROM1 TF TBKBP1 GRHL3 GSDMD GPC1 CYSRT1 MMP17 ESPNL ACSS2 RCC1L SUSD6 KLF5 DOCK9 PLA2G4F DENND2B HAMP WIPF2 GALK1 TYK2 FBXO31 MST1R MKRN1 SRRT FHDC1 TAF4 SLC5A10 RHOT2 NEURL1 TRIM3 GAK IFITM1 INTS11 ADCK5 CORO1B RAB3GAP2 MYBPC3 SLC12A7 CLDN4 LAMTOR1 NDOR1 STX16 AGMAT PKD1 LHFPL2 RAB11FIP3 GMDS IRF2BPL EHF PDE9A COL27A1 PPP6R1 TOR1A FGFR3 PACSIN1 RPS19BP1 MAMDC4
Column: Data_Sheet_1.xlsx-Table_S6-Gene_symbol
Caption: QC (~33.8 mio/sample), 67.7% could be mapped to the Ensembl pig reference genome (Sscrofa10.2, **Table S1**)  Click here for additional data file

Genes (13): FADS2 KMT2B CAMK2G FBLN1 TOR1A TCF7L2 BRD3 IL6R ZBTB32 BAHCC1 MAP4K1 SH3BP2 ERI3
Column: Data_Sheet_1.xlsx-Table_S8-Gene_symbol
Caption: QC (~33.8 mio/sample), 67.7% could be mapped to the Ensembl pig reference genome (Sscrofa10.2, **Table S1**)  Click here for additional data file

Genes (13): DTX4 SHISA2 SEPTIN9 CELSR1 PADI2 ZFHX3 BAHCC1 CAMK2G CPNE5 GSE1 ADCK5 BRD3 TNK1
Column: Data_Sheet_1.xlsx-Table_S9-Gene_symbol
Caption: QC (~33.8 mio/sample), 67.7% could be mapped to the Ensembl pig reference genome (Sscrofa10.2, **Table S1**)  Click here for additional data file

Paper: PMC7174650
